Paper: PMC3709743
Source: Rummagene, which extracts columns of genes from supplementary tables. Genes are given as human symbols even where the study used another organism, and not in the table's order.

Column: ijms-14-11484.pdf-0-SDHA
Genes (5): G6PD, GYPC, HPRT1, PGK1, TFRC

Column: ijms-14-11484.pdf-5-Combined_groups; ijms-14-11484.nxml--Healthy_control_sheep; ijms-14-11484.nxml--Foot_rot-diseased_sheep_treated_with_Se; ijms-14-11484.nxml--Unnamed_4; ijms-14-11484.nxml--Unnamed_6
Caption: were consistently ranked among the top five most stable genes by all four programs (**Table 7**)  Stability ranking of candidate reference genes in healthy control and foot rot-affected sheep, with or without selenium (Se) treatment, and in combined groups, by the geomean of ranking values for geNorm, NormFinder, BestKeeper and the comparative delta Cq method (lower geomean values indicate more stable gene expression)G6PDYWHAZGAPDHRPL19SDHAPGK1ACTBB2M
Genes (8): ACTB, B2M, G6PD, GAPDH, PGK1, RPL19, SDHA, YWHAZ

Column: ijms-14-11484.nxml--Unnamed_0; ijms-14-11484.nxml--Gene_symbol
Genes (11): ACTB, B2M, G6PD, GAPDH, GYPC, HPRT1, PGK1, RPL19, SDHA, TFRC, YWHAZ
